Paper: PMC11021044
Source: Rummagene, which extracts columns of genes from supplementary tables. Genes are given as human symbols even where the study used another organism, and not in the table's order.

Column: 1415-4757-GMB-47-02-e20230170-s1.pdf-0-Unnamed_0
Genes (6): FABP4 GJA1 GJB6 GJB3 GJA8 GJB2

Column: 1415-4757-GMB-47-02-e20230170-s2.pdf-0-Gene
Genes (7): GJB2 COL1A1 GJB6 ACAN GJA1 GAPDH COL2A1
